Paper: PMC13700250
Gene lists read by software from the paper's tables and supplementary files (Rummagene). Names were converted to human gene symbols, whatever the organism studied; row order is not kept.

Column: 12896_2026_1144_MOESM1_ESM.docx-0-Gene
Genes (12): MAN2B2, MANEAL, GLB1, GLA, EDEM2, CLEC11A, TTR, CTSD, FUCA1, AKT3, MAN1A2, LBP
